Source: Rummagene, which extracts columns of genes from supplementary tables. Genes are given as human symbols even where the study used another organism, and not in the table's order.

Genes (2251): DSEL CPNE3 RANBP3 GPR155 ARHGAP32 KDM4C TPD52L2 CEP170B RNF4 DHDDS BRWD1 MRO RAMAC BLCAP NEFM TTC33 DNM1 TSPAN9 TIAM1 CRY2 RBBP6 EXOC6B RBMXL1 ELF1 PHACTR4 RICTOR KPNB1 KHDC1 TMEM170A WBP4 POLR2E MACF1 RPS15 ATP6V0A1 GJA1 MICOS10 C2CD3 C22orf39 CHL1 SCLT1 FAM135A RPP14 ZDHHC11 ZNF417 CAMK4 CACNA1D CUL7 AHCYL1 ARHGDIG AMT AGO4 PEX6 ENO1 HAS3 GNAQ CWC27 RNFT2 DGCR8 BZW1 DENR FMO5 PNISR ZFP36L1 ABI2 EIF1B JOSD1 PLEKHH1 RBM26 ADCYAP1R1 NUP62 SLC25A26 TMEM128 THRA TRMT5 C17orf75 TRIB2 C3orf49 POM121 ZNF638 ACTN2 TMCC2 HIGD1A BCL2L2-PABPN1 KCNQ1 FGFR1OP2 STRC ROBO2 IGFBP7 SPG7 XPO4 POMZP3 SBNO1 SARM1 XKR8 CRTAC1 FAM220A DUSP3 FBXO15 EDEM3 SMC3 CAP1 WDR33 STRADB SNAP23 SYT1 NOMO1 UIMC1 RIMS2 SLC24A1 FAM184B GSN DIRAS1 SLC9B1 CNTN2 MAPK8IP1 PTP4A2 BBS7 CBX5 PCDH7 CKS1B YPEL5 UHRF2 ADARB2 OPN3 MEIS3 CTBP2 NCALD MCFD2 HSD17B1 DDI2 ANO8 KCNMB4 QKI ELFN2 KAT2A RBL2 GYPB RBFOX1 LRP8 GLCE EIF2B5 DBT C1orf226 TRIM2 SLC39A10 ZNF577 PRNP ELAVL4 MTPAP GMFB ZNF107 ZC3H6 CMC2 PKP4 HOMER2 ULK1 NPIPB5 TMTC4 FMN1 COX20 SCAMP5 TRIO DCTD EPB41L1 VIPR1 SHANK2 TVP23C ALG10B GCC2 ABR RB1CC1 CHTOP ANK3 SLC16A6 CLOCK SEMA5A FARS2 FER RRAS2 BPTF MDH2 HLA-C AJM1 SAMM50 ASCC3 MED12L ACOX1 SETMAR MIGA2 CDC26 RASGRP1 ESR2 TMEM106B NEDD4L ARMC10 CRYM ABHD14A-ACY1 NFIB ENAH FLT4 DPYSL2 CREBZF MORF4L1 GABRB3 C19orf12 INTS4 PARD6B COPS2 RSRC2 PHTF1 CYLD MT2A RBM15 ASPHD2 CEACAM19 ACSF3 LYPLAL1 PPP3CB LSAMP EXOG GPHN SENP6 MAGI1 TUBG1 PRDM4 ACTR2 DYNC1I1 CTNND1 ATM POLK EIF4E3 NAP1L1 MAP1B KRAS NPIPA1 ZNF587 THOC5 CCDC66 PPP1R12B SORCS1 DNAJA1 HAVCR2 CLDN12 ZNG1E ACAP3 CEND1 RPL26 ZNF585B PLEKHG1 CCDC14 SYNC ZBTB11 DBP HIPK2 SLC25A11 PABPC1 RABGAP1 ACOT2 ABCF2 SEMA6D ZNF445 TMEM248 RBM5 ZSCAN30 NIPAL3 PCDHA3 PGM5 PHRF1 RABEP1 PPP4R2 CNTNAP2 HIF1AN RAB10 ZCCHC2 KANSL1 DPY19L2 UBAC2 SYNJ2BP-COX16 CCDC122 SEZ6L DCLK1 BDH1 RAB37 EML6 KCNA1 NADSYN1 PRICKLE2 CCNI ATXN2 MIGA1 UBC SPEN OCIAD1 GMPR2 PPM1L ITPKA TRPM7 CRYZ PLCL2 RSRC1 DBNL IGF2R UBE2D3 TANC2 STK39 MFN1 GIGYF2 ZNF221 RFX3 ZNF626 RAD51 CATSPER2 ZNF609 ARF6 SOS1 DPY19L1 MIX23 SNX5 GLUL CADM1 LSM12 PSMD12 GUCY1A2 LAPTM4B PLCH2 RPS23 SORT1 RBM4 GOLGA8A DPP6 FRRS1L ANKH SUZ12 PNMA8A ZNF721 AMACR CACNA1C OXNAD1 GDF11 CTDSPL MPRIP ZNF737 ARPP21 PDE1A ZNF701 PPWD1 SSR3 NOS1AP PCLO GRM7 ANXA11 ABCA5 CELF4 MYLK TENM2 CENATAC PEX26 C11orf65 CARNS1 CSMD1 TAF4B PCNX2 RHOBTB3 UNC5A THEM5 ACTB SNAI3 PRRC2C RETSAT CLMN SDCCAG8 KBTBD6 RNF103-CHMP3 GPRIN1 TPRG1L NTM SNX22 ELF2 PCBP2 PPP1R9A GRM2 GCSH SEPTIN9 C8orf33 TRUB2 MYCBP2 RGPD5 C1QTNF3 APOL1 ISLR2 ATG4B SH3GLB2 ZXDC CTNNA2 CCDC92 ANKRD26 PYROXD1 SLC38A6 LRRC7 SAV1 ZNF219 SCN3A TK2 NNAT MAD2L1 AACS WDPCP CRCP MED15 SLC25A12 RBM48 PJA2 DPP10 TRMT10B KALRN PHF14 SOBP BLTP2 TENM3 SRGAP2B CAMK1D AK4 ARL10 RGPD3 ZNF254 BRD3 MBP DEFB109B ATMIN ATP10B ADGRV1 SDHA AEBP2 ZNF329 SPARCL1 MYT1L CDK11B IFTAP FCF1 MRPL19 RABL2B PPM1F ATP9A STK35 PIK3CB CADPS2 MYO1B ALDH6A1 SNTB2 GSK3B POLR2D RRP7A KCNJ9 UBXN2B TBCB SEPTIN7 MAPRE2 TDG CLN8 PIP4K2C DUSP8 SRGAP2C SCAF8 EIF3A ACSL6 ZNF33A ACTR3B ADNP STIMATE MYO18A IQSEC3 TCF4 NRCAM NKIRAS1 EPRS1 CENPB CNBP TOR1A SAR1A LDB2 TF KLF6 SON UBQLN1 TYW1 WAC PEG3 XPO1 KIAA1958 SFMBT2 MAPT TXNDC12 SIL1 ZNF891 KCNH1 USP46 RSKR ATP2C1 UBE2R2 RNF213 MYADM HIRA JMJD7 SUDS3 UBAP1L PHACTR3 RAB3C FAHD2A FAM163B CLASP2 UBE2M LONRF2 NIPA1 CES2 BTRC ZNF322 AGAP9 STRN ATP5MC1 NRXN1 CELF1 TRIM33 TRABD2A WHAMM NUCKS1 CFLAR YIPF4 UPF3A ANKRD12 ATP9B HEXIM1 BCL2L1 SMARCA5 FRG1 ZNF84 TBCEL ZNF280D WDR6 C2orf42 THY1 RAC3 FAM168A ZNF708 NBEAL1 TAOK1 ENDOV NSRP1 DYNC2H1 SERHL2 IRGQ TMED10 PCDHA5 GNPNAT1 PCDHA8 WBP2NL DMGDH TCAF1 PCCB RGL4 HMGN2 SNRPD3 STX1B USP15 ZNF37A SULT1A3 TLDC2 ZNF528 GNAS HADHB CCNG1 SHISA9 CNTN1 OSBPL1A ESYT2 HMGCS1 SMPD4 SELENOH MARK3 TMED4 HLA-B ATP6V1A TUBB4B SIRT7 SHPRH ZFAND1 CCZ1 CKAP5 SERINC4 CHORDC1 TAPBP TMBIM4 SLC39A7 POLR2J2 NME9 MRPL42 LRRC58 IFT70A SELENOT PLEKHM3 RBFOX3 CCNK ZNF493 CGGBP1 PREPL MPHOSPH8 KCNMA1 SZT2 ANAPC5 PA2G4 GCFC2 ZRANB1 TRMT9B TIA1 FKBP3 GOLM2 MXD1 SH3PXD2A XPOT ZNF420 DENND4A ZNF845 OTUD4 ANKRD28 COX4I1 EIF4A2 COPA HNRNPUL1 ZMYM4 ATP6V1C1 ADGRL3 MAN1A2 IST1 CNR1 SF3A3 LHX2 APPBP2 TYRO3 KIAA2013 EIF5 CERK AKAP17A LZIC C1QL1 ZNF337 TSPAN31 NNT DCUN1D1 PKD2 GCAT DIRAS2 NEK4 RPL27 DCUN1D3 NPIPA2 PGM2L1 ADAM22 ENC1 SERF2 ABHD14B PCYT2 NKAIN2 MIPOL1 COLGALT2 GABBR1 CDK11A FLOT2 C2orf72 ABCC9 PLEKHA1 BLTP1 ASTN2 CYRIA HECTD2 MRAS MFSD6 ABCB9 JMY KSR1 SLC43A2 HSH2D KCNH7 MKRN1 RAD1 YWHAE ZNF207 SEZ6L2 RO60 NEDD4 ZNF573 CTTN KIAA1143 TM9SF1 MAP7 ZNF506 ZNRF2 TOMM20 CCDC137 FBXO11 CEBPZ MARCHF6 FSIP2 ZNF736 ATG5 YWHAB STAT5A IFNGR2 REPS1 NUP98 WARS2 RAPGEFL1 SLC30A7 SECISBP2L GDA ZNF705A RNF146 CBFA2T2 NCOA1 STXBP5L RMND5A PHF10 KCNQ2 MARK4 NPC1 LDHA RPL15 METTL2B FMN2 ZNF155 PNMA2 NPB EEF1AKMT2 CFAP54 INPP5E KCNIP4 SPAG9 PLEKHA5 VEZF1 AKT3 GRAMD1A PPP4R4 SRSF6 NDUFC2 EPHB3 ZNF121 BBOF1 SPNS2 LRRC37A2 SDE2 DNAJB14 STAMBPL1 SCFD1 KCNC2 ARL17B FAM234B UBE2K IFIT3 RPL32 HDAC5 STX6 RPL9 NLK ZNF148 GDI2 BTF3L4 RABL2A VKORC1L1 CALU ZNF140 HSPA1B UPK3BL1 WNT5B RYR2 PABPN1 OXR1 SAMHD1 ALPK1 PPP1CA MXI1 KIF3A NBPF20 LDLRAD4 UPK3B CHURC1 NUS1 SCN2B DICER1 NIPSNAP1 RXRB PTPRZ1 TMEM223 KLHL12 VWA5B2 NUP153 RPRD1A PGAM5 DUSP22 NALF1 RPE ZCCHC24 FBXO17 SORBS1 MICAL2 INO80E IL17D KAZN CIAO2B MYORG NOL7 FAM13C MORC3 PAFAH1B1 UBE2H DAPK3 SFPQ NFIX NT5DC3 BMP2K ABHD6 VPS53 NDUFAF4 SMARCA2 SLC30A6 HERPUD2 TTLL7 CBARP WDR17 FRYL UNC79 AHR CCAR1 ZBTB47 NRG3 DOCK4 CAMSAP1 ANK2 SMIM14 IFT122 ZNG1B CASKIN1 SDHC NABP2 PAQR6 MKLN1 COG8 ZNF800 RRP36 CALM2 UQCRQ YTHDF3 NBR1 DCUN1D2 HMBOX1 SSBP4 PPIE FOXO3 STAT3 GRK3 CREBBP PABPC4 SEPHS1 CCDC146 LYRM7 PTPN18 C15orf40 MCF2L2 ABLIM1 DENND5B FASTK FAN1 DNAJC5 HYAL1 SCRN1 SGIP1 DIP2C ZFAND5 AMFR NUTM2D ZNF440 TLCD4-RWDD3 POLR2J RALYL NSD2 CCDC88A LRRC49 CNPPD1 RTN1 CREB3 YPEL2 SNX19 SLC39A5 TMEM230 PSAP MYSM1 ATP8A1 SARS2 TMEM178A CKMT1B NPIPA5 USP34 FZD3 VPS13A TLCD4 SPRED1 MZT1 LPXN HERC1 SYNJ2 KANSL1L GOLGA3 RASA4B CNP USP5 ZNF587B ZMAT3 SLC35A5 GALNT13 ZNF585A SGCB FOXO3B SPCS3 BEST1 FAM120A THRAP3 MAP2K4 SIRAL2 MRPL48 NPEPPS RAE1 MYH14 SESN1 CDH12 SCD5 SQSTM1 SLC25A51 CACNB4 NUDT3 PDAP1 BICDL1 CACNA1E OAZ3 TMEM33 PLGLB1 HTT RPL36AL MYG1 PLEKHA2 NDUFB5 FAM204A SIPA1L1 TSPAN3 MCM4 UBR4 RBM33 AGPAT4 EPHB6 MTCH2 RTN3 EXOSC6 AAK1 ZNF286A DOCK3 NYAP1 MYO6 VPS4A ANKRD36 JMJD7-PLA2G4B CDK8 CDH2 DLG2 UBLCP1 KLHL24 NXPE3 MAP3K10 BAZ2B ZNF468 FSTL4 PIGX CROCC ANP32A CPNE5 DAZAP1 CSPG5 SMAD9 ATG7 LRRC41 ZNF660 ICE1 RCN1 BOK SIK3 PRPF8 NCSTN NIBAN3 SPDYE2B ELMO1 ELP2 YAF2 HNRNPC MAPK1 ACVR2A CNOT7 PHYHIPL NPIPA8 USP6 JCAD FAM153A PGPEP1 GRID2 FBRSL1 ZFP14 TLK2 SNX1 CNOT12 CHD2 DCTN1 TNRC6A DGCR2 CEP72 CBX1 ARL4A GLRX EIF4B LIN7C RNF24 FAABTP CSNK1G3 ZNF544 MICB MARCHF7 LAMTOR3 ARHGAP21 PCDHA11 MLLT3 TEAD1 DOP1A RPL8 GPALPP1 ETFB NSG2 SEMA3C CPD NDUFA10 ATP8A2 SNRPN WNK1 NOM1 ARSG TWF2 ARHGEF12 H2AC6 TPI1 PCMTD2 SCAMP1 KIF5A NOTCH2 HAPSTR1 NRAS ISOC2 COQ10B TRA2A C12orf76 TTC28 BTBD3 FAT3 TOMM40 PPP3CA DACT3 IPO7 ECHDC2 CARS1 HYOU1 MTA3 AHNAK2 STEAP2 KCTD12 KCTD18 GFOD2 CAND1 ACTA2 PRKCB UCHL5 PAICS SYT11 PCF11 NPIPA9 IARS1 VHL ANKS1B CHTF8 CTNNBIP1 RGPD6 TENM4 CELF2 PEDS1 PTEN GFPT1 NASP TSPYL1 B4GALT2 SPATA13 ERC1 JMJD1C ADAM23 POFUT3 CADM2 HPCAL4 ARRDC4 BOD1L1 AMD1 TCEA1 PDE4DIP DDX17 TRIL SNN KRABD2 KLHL21 CNTNAP3 FAM107A NDST1 PLEKHM1 DLST RTN4 FBXL2 STAG1 SPDYE12 RAB3GAP2 SLC44A1 GTF2F1 AK5 ZYG11B THAP4 ABI1 COMMD4 FRMD4A PDCD7 LUC7L2 NKAIN3 CLDN11 CYFIP2 BIRC6 PCDHA6 RING1 KIRREL3 MAP4K4 RFTN1 STAG3 CLASP1 ZNF706 WSB1 RORA ADGRB3 DST SUN2 H3-5 LIFR ZNF471 ATP2B1 AKAP11 RBM23 CHURC1-FNTB STX18 CSNK2A1 DPH7 MDGA2 MSTO1 PEF1 NTRK2 GOLGA2 CCDC24 PRPF40A PARP11 PHC3 NSG1 UBXN7 GPATCH8 PPP3CC NFE2L3 UBE2V1 AP3S2 RTF1 ERVW-1 SYS1 ABCF1 LONP2 PHAX RGPD4 BRD9 ZNF709 IFITM3 PEDS1-UBE2V1 LIPA TMED7 ZKSCAN7 SPDYE1 DHFR2 TMEM59L RBBP4 PDXK FARP1 FAM86B1 KLC4 AKT2 ZNF141 AHNAK RERE TCP11L1 RPS20 GRK4 SINHCAF SFXN1 BLZF1 WNK2 SLC30A4 GOLM1 SH3TC2 UGT8 SLC9A3 USP4 CHMP3 ZNF507 MAB21L3 BMS1 PRR36 LMO4 PVRIG CHMP4A SCN1B MRPS23 METTL2A DPY19L4 FAXC PVR MICAL3 FOXP1 BTBD9 SLC6A7 WIPF3 HLA-G NFIA AGBL4 ICA1 EEF1D OPCML BAZ1B GABRA4 RNF138 PDIA3 CASP8AP2 CCDC74A DFFA LGI1 MNAT1 HYDIN RGS2 PTGR1 HDAC3 PTPRS SLC6A17 TNFRSF21 HECW1 ZSWIM6 MYO1D BMPR2 PIP4K2A NPIPB13 GABRA1 SAMD4A ULK3 TMEM144 KHDRBS3 FUT1 P4HA3 DMXL1 RGMB ZNF639 MAP3K7 KMT2E UBE2E2 ANO5 ANKRD13A MTCL2 CDC27 PHF24 NPTXR PAK2 ZCCHC14 ARF3 IFNAR1 NAALADL2 ATP2B2 MIMS2 ATP5IF1 PEX5L MTDH FRA10AC1 RGS7BP GTPBP6 LNPK COQ7 UNC45B EXOC3 CDK13 CABP1 CMSS1 ZNF106 NICN1 CCT7 SSR1 ZDHHC21 DCAF16 ATXN2L GALNT2 PITRM1 NDRG2 DLGAP1 PARP8 RBM6 DMAC1 ETFRF1 SLC35E2B PTPN1 CLCC1 SPATA22 LY6G5B RSBN1L KIF21B ZNF483 HCRTR1 COIL OVOL2 NEDD8 ABHD2 ROCK1 BRD3OS SPRN SDHAF4 KLHDC2 SNAPC3 PIGS BIN1 NPAP1 NECTIN1 PSMB2 ATXN3 UFD1 EIF2AK2 ICMT PARP6 SLC9A4 KATNAL1 FAM13B SPPL3 GIPC1 WASL PIK3R1 TRIM69 CLP1 USP22 MATR3 SGO2 RARS2 PCSK2 GPM6A LCLAT1 SETD3 RPL37 EPB41L2 UGCG BAIAP3 PPP2R2B ARFGEF3 MRPS22 C3orf62 DDX19A DNAJC9 ARL2BP NBPF3 PLEC APC2 ZNF335 SLAIN1 ZNF433 HDLBP SSX2IP SBF1 OGDH HOOK3 MRPL47 STMN1 SPIRE1 SMG5 MXRA7 RETREG1 NUDT16 GIPC2 KCNJ3 UNC80 PRPF19 ATG10 SLC24A2 FLRT2 EEF2K TMEM183A SIGMAR1 COX18 FBXL14 ZNF394 LETM1 CACNA1A YPEL4 NDUFC2-KCTD14 MSANTD4 ANXA7 HTD2 LRP1B RTL6 PTK2 ZNF91 STUM CTNNA3 C19orf25 ADRB1 KRTAP5-2 HNRNPU HRH3 COA8 LARP4B KCNQ5 ANKRD40 MED13L ANKRD36B FDX1 TMEM45A LRP6 EDIL3 PINK1 C5orf63 STMN3 MRPL57 VOPP1 CCNI2 NCAM1 C1D LYRM2 ZNF641 NCOA6 DNTTIP2 KCTD7 SMAP2 TMEM181 ERI2 SPTLC1 IFT80 PPP1R14B ACBD7 C1orf146 RGS11 PAFAH1B2 HLA-E APC ZNF584 MARCKSL1 KIF21A AASDHPPT ATP5F1A MAP9 TNRC6B SDHD NPIPB11 ANKRD30BL LRRFIP1 CDS2 ANKRD6 HIPK3 CLSTN1 TBCCD1 RAB6B ME1 PGAP6 SEC16A ATP13A4 ATXN7L3B TXNRD1 TSPOAP1 DDX6 INTS1 STRAP HERC2 VPS16 NFASC EXOSC3 ADAMTSL3 ST3GAL1 SIRPA DCTN4 ZNF419 CRLF3 HSPA5 CA11 PPIL1 RNF157 TNKS CISD1 ZSCAN32 GM2A GALNT18 H2AZ2 DSCAML1 FBXO21 CLPX SEMA4D MAPK9 PTPN4 ITSN2 NACC2 EIF4EBP2 SHOC2 EIF4A1 H2BC4 RAD21 ZNF814 PREX2 RGS7 CDR2 SYT15 INF2 POLR1A PTPRT CCPG1 NCS1 ASH1L MTSS2 ADD3 CYP46A1 HNRNPL AAMDC KCNT1 NT5DC1 TMEM120A GABRB1 POU6F1 SMARCA4 HLTF SKP1 RBM14-RBM4 IVD LARS1 SACS LRRTM3 UQCRC2 GUCY1A1 IPO5 ZNF718 DCAF6 FOXG1 MRPS10 SUN1 CCDC136 NAB1 OGA BCAT1 NLGN1 SRCAP TMEM108 MRFAP1L2 GOSR1 NDRG4 PUM1 EPN2 RAB8A HRNR RNF167 KIF27 LMAN1 GSR FRK MGAT5 CIC GRIA4 TRIM9 ETFA SPTBN4 CADPS TRAPPC9 RNF141 FMC1-LUC7L2 UNC119 SFXN5 MYO3B CALM1 ZDHHC2 PUM3 CIAPIN1 CSNK2A2 CCDC6 KIF1B E2F6 SLC2A11 ZNF44 XRN1 HLA-DPB1 ZNF664 CD47 SEC23B FAM133B NIT1 ADGRL1 ATP5MC3 CEBPZOS SH3D19 RYK CCDC7 CD68 DIP2B GGA2 SMAD2 EMSY CAMK2B MAF FAM217B MAPK10 MFSD11 PDPK1 TUNAR HIRIP3 SRSF2 CCNT1 AMER2 PLAAT3 PSMA6 EIF4E CPEB3 CISD2 UTP18 PER3 TASOR2 RILPL1 ETNK1 KCNN2 CCDC82 NSUN5 ITGB6 LITAF RPL13 PZP HP1BP3 SCD TAS2R30 RNF187 GON4L CXCL9 EZH1 DDX18 TICAM2 STOX2 INTS3 NFAT5 ANXA2 TVP23B GLG1 SURF1 ITPR2 STAT1 GARNL3 KIF3B CTNNAL1 NUP155 KIAA0930 MRPS30 BMP8B LMTK2 ZIM2 HYCC2 FLCN TRIM61 OSBPL8 ATRNL1 INIP GAREM1 SARNP SPTAN1 CSNK2B FLNB PPP2R2C ATF6B METTL6 GPI UQCRB NRXN3 APPL2 SNRNP200 MAP4K5 SGTB PLXNB1 MBNL2 TMEM135 HPS4 RCC2 GATC ASB1 AVL9 SPATA31G1 PRXL2A TMEM50B KIAA1328 TRAK1 SURF4 EFNB3 AP3M1 UFM1 ARHGAP27 DSCAM R3HDM1 RANBP9 UNC5C CKMT1A FAM193B BBS2 CERS4 HES4 STAT4 DGCR6 AP3S1 MTX3 CAMK2D SLC25A29 REV3L PTPRA LSS ACOT13 RASSF4 IRF2BPL DYRK1A ZNF28 UBE3A MZT2B ZNF704 KHDRBS2 TERF1 WDFY3 PPME1 RWDD4 ANKRD18A SIMC1 CSNK2A3 PLCL1 ZNF266 DNAJC6 GATD3 LIMCH1 ZNF317 FNBP1 ZNF710 HSPA4L KCNK1 A2M COG3 STK4 ID4 AKR7L SUMF1 S100B ADAM11 PLXNB2 HSP90AB1 DDX1 TOR1B TMEM165 PDE8A ZNF681 ABHD14A NFIC DMTF1 PDPR PDXDC1 TSC22D1 FMNL2 SP1 CDH10 TMEM59 PPP1R3E TJP1 DIPK2A RGPD8 COMT APOL4 MANEAL RBMS1 PMS2 UBR5 DARS1 MGAT4B ATP6V1D SLC35F5 STK3 TM6SF1 DTNA ZNF785 MRPS16 NUDC FGF12 TLR9 BASP1 PRKRIP1 SMG1 RBM14 SLC4A4 SLC8A1 KYAT3 NOVA1 ZNF875 PRODH GTF2H2C AXDND1 NEGR1 FRY SPRYD7 GRIK2 ARL5B DRC2 GFOD1 ERCC3 CEP78 HMGA1 PFN4 BLOC1S6 AGBL5 PHF21A CPLANE1 PRKCI PSIP1 TMEM63B SCG3 PLEKHA6 CD59 MAPK1IP1L SND1 RALBP1 ZNF655 ACY1 CADM3 RAB11FIP2 RAPH1 PPM1B IL4I1 MAST4 CBLN2 TATDN3 THAP12 RASA4 CTNND2 SBDS EMC1 CRTC1 CYRIB TMEM167A LRFN5 SCGB2B2 H1-4 LRRC37A3 HDGFL3 ARHGEF7 LRRC28 SNRNP27 NBPF1 MBTD1 UBE2D2 HLA-F MTX1 GNPAT KIDINS220 ANKRD10 STRN4 CCDC126 CNNM1 MRPL50 ITSN1 LRRTM4 HDDC2 KPNA3 CACNG8 VSTM2A NECAB1 PSMA2 CRYL1 C5orf22 RSL1D1 PTPRD KCNIP2 CCNT2 CBX7 PDE5A PYGB PDE4B CXXC5 ZNF181 ZNF443 ADCYAP1 STAM2 ZFPM2 RBM4B SV2B PCDHA1 DENND1A GTPBP10 GRIN1 EIF2S1 MRNIP GBP5 PRR4 TSGA10 VSTM2B CWF19L1 RBSN TENT2 CCDC144A SRP9 TAF1D ZNF592 PPIA RRAGD ZMYND8 WDR7 YPEL1 YWHAZ EVI5 LMTK3 MTMR10 TBK1 FABP3 ZNF439 ZBTB10 TNPO1 ADAR PTCD3 PCDHA7 ZNF43 TMT1A IPPK COG6 RIMS3 DNAJC16 CNIH3 TUBGCP2 ACADSB SNRPE MINK1 TMX4 PTPN11 ATG12 GPR37 STIMATE-MUSTN1 TGOLN2 TTC3 RPL7L1 TULP4 SYNE2 DESI1 FSD1L EMC10 ANKRD17 KLK6 PDCL ARL17A ENTPD1 KLC1 NADK2 NEIL1 R3HDM2 FBXO34 PGAP1 ETF1 FTH1 STIM2 CXADR CDH22 CHKA JARID2 PANK3 EIF4E2 FGF14 IFI6 RHOT1 YES1 SERF1B PLA2G4B NUAK1 ANKRD36C GPATCH2L VPS13B PHACTR1 ZNF324B ZNF689 CIPC VSNL1 ANKRD65 AHI1 MUL1 PHKG2 RGPD1 TVP23C-CDRT4 AGGF1 ODF2L GOLGA8B AKNAD1 OSTC RUNX1T1 SLC45A4 ZNF608 OSGEPL1 FRMD5 ZNF783 NECAP1 PCNP TTC21B M6PR CD276 CERS6 LRRTM1 RPL24 PTMA L3MBTL2 SRP72 PCDHA10 AJAP1 CCSER1 PCDH9 IPMK SEL1L PAPOLA REST GABBR2 RAVER2 ZNF727 RIMS1 CAMTA1 CFAP126 PKM ARB2A RABGEF1 POGZ CPSF6 APP RFPL1 IFT88 KPNA4 ZNG1A C11orf58 NPIPA7 FAM185A GTF2A1 UBXN4 CHPT1 FBXL4 ZNF562 CNTNAP3B ATP1A2 TCERG1 PURG PRKRA RAB11FIP4 FN3K SLC25A27 ZNF611 GPC1 WASF3 GRIN2A CNTN3 RASA1 SOCS5 RPS3A STRBP ZNF649 RAB14 ZNF697 OGFR HGSNAT ACADS RAPGEF5 HES1 EAF1 NELL2 TMX2 STXBP1 GTPBP1 MEF2C SLC35A3 ATG16L1 SENP7 TIMM23B PSPC1 PLCB1 PPP2R2A SEPTIN8 DONSON ENSA PSPN APOL2 TMSB10 WSCD1 NCAM2 AIDA MED28 MAPRE1 ANKAR ZCCHC7 EEF1G ASPA LOC124900286 CHMP2A NFX1 SERINC1 ZC3H3 GATAD2B GLS PCDHA4 WASHC1 ZNF746 RAB31 PIGH NUP88 IGIP PCMTD1 CDH13 ARL6IP4 CENPK KIAA0513 DSE DGKI HIVEP2 PILRB RALGAPA1 RBM39 KCTD16 SEPTIN4 SRRM4 GOLGA8S PPP1R9B VMA12 FAM110B GOLGA7B RSL24D1 STAU2 SPECC1 NEDD8-MDP1 ITPK1 DNAJA2 ORC6 N4BP2L2 FAHD2B ARMH4 C1orf115 TAGLN2 RBM7 PCDH17 VPS13C NCR3LG1 LRRC37B FAM120B NPIPB4 TRIP12 NUP50 LRRC37A PHC1 LDHB GDF9 CHFR TPPP ZNF397 FTO SNAP25 RFPL2 PCDHA9 UBXN6 ZNF529 CEP350 RCBTB1 GRIA2 IPO13 POFUT4 ZMIZ2 HSD3B1 FBXL17 FOCAD PCDHA2 ERBB4 ZBTB44 OTUD3 HSD17B4 CAND2 ARMC8 RIF1 WASHC2A NLGN2 NPTX1 TOM1L1 TNFAIP1 ZDHHC11B FAM228B TRAK2 GATD1 MAFG DUSP7 COPS7B BACE1 DCAF8 NAV1 KCTD9 STARD5 PPP1R16B POLR1E ZNF248 CSNK1A1 ERC2 RPS16 ZNF789 PAQR3 TATDN2 PKD1 TBL1XR1 TMED7-TICAM2 TET1 WASHC2C ADAM19 SLC1A2 IGSF10 ERMP1 ACSL3 RBAK CYCS AP1B1 BCL2L14 NEU3 SNTG1 CPE CTNNB1 FKRP NAB2 CDC42BPA ATL3 NKTR PDE8B MARCHF2 SEC24A TPPP2 CACNA1B BRD2 ALMS1 MRTFB ZNF780A PPP1R12A
Column: NIHMS1534152-supplement-5.xlsx-ASE_ENSG-cx_ctl
Caption: control groups providing further confidence in the reproducibility of these results (Fig. 3c and **Supplementary Table 3**)

Genes (564): ATM ZNF587 SLC43A2 GNPNAT1 SLC35F5 C1orf115 PCDHA9 CYLD GRIA4 PDE8A HEATR5A WIPF3 METTL2B BOD1L1 GIGYF2 ANKH PRUNE2 LSAMP NSUN5 HEXIM1 LRRTM3 CADM2 RAE1 ZNF335 RBM39 M6PR TMT1A L3MBTL2 PCDHA2 PTPN11 ALMS1 DPH7 ZDHHC11 DNAJC5 INO80E POU6F1 MARCKSL1 ATP6V1C1 YPEL4 NDUFC2-KCTD14 PHC3 PKM DIP2B FRRS1L CDS2 MFSD6 SSR1 FBXO15 PARP8 SUN2 BLCAP ACADS OPN3 SYT15 ENSA MAN1A2 HDLBP SCAMP1 PPME1 GRIK2 NICN1 TULP4 SMAD9 ZNF506 ATP8A2 RAPGEFL1 NOS1AP FLOT2 ATG4B RILPL1 HNRNPUL1 HPS4 PDZD8 FMN1 HOMER2 EHD3 KCNIP2 ROBO2 PCLO DMAC1 ATXN3 FAM107A SRSF2 RSL1D1 HYDIN GRK3 ZNF140 FZD3 METTL2A MAPT PCDHA5 TMX2 ADGRL3 RGPD5 MATR3 SGIP1 UNC80 RBMXL1 ZNF649 ACOT2 SUZ12 C19orf12 LMTK2 MNAT1 DHFR2 ALPK1 PRKRA CES2 STARD5 ASPA USP6 DNAJC16 ATP9B DMXL1 ARL4A TRIM9 RTN1 LRRC37A3 PPM1B RBSN OSBPL8 ZNF37A SHANK2 PEG3 OTUD4 TEAD1 SEMA5A P4HA3 LNPK FBRSL1 HIRIP3 SDCCAG8 TTC3 CLP1 SEZ6L2 ETF1 CELF2 CEBPZ ABR NKIRAS1 NFIA PTPRA CDK11A MCM4 GOSR1 PEX6 METTL6 KIAA2013 ARL17A DFFA MTDH CD276 NOVA1 SPTLC1 RGPD6 ANKRD36C SELENOH KCNV1 ZYG11B RETSAT TMED7-TICAM2 SMPD4 IPO13 KIF3A MGAT5 CXADR CNTNAP3 AP3S2 FAM234B TRABD2A PUM1 CCDC126 ULK1 C5orf22 APP ARMC8 ZNF91 SMG5 WASHC2C DUSP3 CHMP2A MYT1L LYRM7 ZNF121 NUP62 KDM4C FAM228B ZNG1A ZNF141 NBPF1 CEP250 ISLR2 ZMYM4 ZNF324B IQSEC3 SPARCL1 RAB3GAP2 KCNQ1 ZBTB10 YIPF4 MIGA1 CHMP4A CACNB4 SPCS3 ZNRF2 PDCD7 ZBTB11 STAT5A KIF1B SCN3A NNT CLASP2 MPHOSPH8 ZNF587B PCDHA1 TATDN2 DEFB109B NPIPA7 ZNF609 CTNNAL1 DENND1A EIF4E PCDHA7 RPS16 TAF1D ZNF721 AHNAK2 FAM86B1 SPATA22 SIRPA NRCAM CBLN2 HOOK3 ANKRD13A TRIP12 UNC119 LSS RAB11FIP4 CPD PGAM5 FAM193B TM9SF1 NBPF3 ZNF286A HIGD1A PSMD12 CALM2 C8orf33 CIAO2B TERF1 PTPRS KSR1 STX6 ZNF701 UBE2V1 LONRF2 MXD1 SORCS1 RIMS2 SMIM14 C11orf65 RABL2B SUN1 PEDS1-UBE2V1 DENR UBE2K DNAJC9 RBM15 DICER1 MTCH2 PEDS1 PNISR ZCCHC7 ATG16L1 CNPPD1 SNAPC3 TRIO ACTN2 PCDHA10 PPP2R2A ZNF207 CD68 RYK TMEM230 CDK13 NPAP1 CTNNA3 CERS6 CTNND2 TOMM40 BLOC1S6 GNAQ FRG1 ERCC3 ZFP14 CPSF6 BPTF AKT3 SAR1A CRTAC1 ZNF783 PHKG2 PCDHA3 NUS1 ZNF710 EXOC6B ABI2 SEC16A PPIA NUP153 VPS53 GPI MTPAP TMEM59 RASA1 NAP1L1 ITPKA DAZAP1 RPL15 SLC8A1 CDH22 FAM185A NPIPB5 ATMIN TMED7 THBS2 SYNC FBXO34 AJAP1 PCDHA4 ITSN1 TMX4 PRKRIP1 DPP10 NOVA2 CEBPZOS DDI2 ATP5MC1 ELF1 SAMM50 DGCR6 GOLGA7B PLEC KIF3B CADM3 PPP1R9A NCALD MTSS2 PIGS MDH2 PDE4DIP ANK2 PLEKHA2 STRBP RRAGD SLC39A7 ATP5IF1 FAHD2A RAB21 MFSD11 WHAMM PYGB KCNJ3 FMN2 ZNF814 NFASC TMSB10 CASP8AP2 MEF2C CYRIA LMTK3 PHAX NOTCH2 GFOD1 ACOX1 STMN1 NRXN3 RNF138 SPTAN1 RGS7BP DBNL CSNK1G3 SLC6A17 FSD1L NCR3LG1 NREP ANKRD12 ZNF638 WNK1 EPHB6 C12orf76 NUTM2D SUDS3 KCNMA1 NEK4 SNRPD3 VSTM2B SMURF2 SOBP ZNG1B MYO18A ABCF1 SCAMP5 CADPS FAT3 SULT1A3 VPS16 KIF21A UPK3B IRF2BPL TMEM63B IL4I1 FBXL2 MRPS30 ZNF577 ANKRD36B SBNO1 SLC38A6 GRM7 OGFR FAM110B DCAF8 UBE2D2 ERC2 SF3A3 INIP HSD17B1 RANBP9 MAGI1 PDPK1 RPL7L1 SNRNP27 RAPH1 SNAP25 AAMDC NDUFAF4 TUBB4B KYAT3 SLC45A4 CPEB3 KLHL12 SH3GLB2 BMPR2 PPM1F TNRC6B ASPHD2 LZIC UBXN2B PPP4R2 DIRAS1 TAPBP PTPRT GATAD2B BIRC6 ZNF641 ODF2L NDUFA10 PCDHA11 GTPBP1 CDR2 PDAP1 TICAM2 YAF2 WBP4 SELENOT SPNS2 SNRPN COPS2 RXRB C1orf226 PCDH9 CDK11B PIGH BBS2 KIF5A PEA15 PSMA2 PTPRZ1 DPP6 PIK3CB AKAP11 NDUFC2 CERK LRRC37B ZNF608 PSMB2 PCDHA8 EIF4A1 STK39 PCDHA6 NNAT TCP11L1 ASH1L LRRC37A2 RBBP4 KAT2A REPS1 NFX1 ZIM2 ATRNL1 EMB TRIM69 FOCAD SNX1 DNAJB14 IPO7 ZNF254 ICMT SLC35E2B ADD3 VEZF1 PDXDC1 NOL7 DNAJA2 KCNIP4 CCDC144A RAD1 CNTNAP2 COMMD4 LONP2 ACSL3 GAREM1 VPS13A GIPC2 MDGA2 PHF14 CAP1 UCHL5 ZNF655 CAPN14 SDHAF4 KIAA1143 INTS4 ACADSB CSNK1A1 STRN FKRP OGA ZNF148 HLA-F NPIPB4 POLR1E RFPL2 CELF1 AGBL5 ZBTB44 PHC1 POLR2E NFIX SCN1A BMS1 STAG3 NEFM PSPC1 DLGAP1 MBNL2 SACS ZCCHC2 SRGAP2B HTT SPAG9 POLR1A MRPS16 HDAC3
Column: NIHMS1534152-supplement-5.xlsx-ASE_ENSG-ba9_asd
Caption: control groups providing further confidence in the reproducibility of these results (Fig. 3c and **Supplementary Table 3**)

Genes (738): MTDH TENT2 ZNF587 PPP2R2A CBX5 ADGRB3 EEF1AKMT2 GOLM1 MTPAP STAMBPL1 MFSD11 IRF2BPL PDE1A SYNJ2BP-COX16 THAP12 RPL32 TNFRSF21 CLP1 CHFR CCNT1 CPNE3 RAB11FIP4 PCDH9 GRIA4 ZMYM4 SYNC HGSNAT NOTCH2 MAN1A2 PLEKHA1 SEZ6L2 KIF21A USP5 FAM107A ZNF37A DNAJB14 KAZN TNPO1 TENM4 QKI MGAT5 TMSB10 RGPD6 RRAS2 GSN MKRN1 NDUFC2 PSPC1 TVP23C ZNF91 UCHL5 THOC5 NPIPB5 KCTD9 ARHGDIG GOLGA3 LRRC37A3 UNC5A GNPNAT1 DCUN1D2 TRIM9 ZNF148 RSL1D1 CIAO2B ORC6 KCNQ2 ZNF417 DMTF1 RNF138 BIRC6 POLR2E CEP78 SUZ12 BBOF1 MAGI1 ZIM2 INPP5E STRAP SMG5 SMIM14 ADAMTSL3 POFUT3 PSMD12 LMTK2 NEK4 SEZ6L FRG1 NCOA1 CES2 BRD9 RBMS1 CROCC STARD5 TUBGCP2 C2orf72 NUTM2D ZNF708 HIGD1A CGGBP1 SYT1 CADPS MRPS16 KIAA1328 CAMK4 CCDC122 SKP1 GATAD2B P4HA3 GPI CNTN2 RBM39 DBP GLS PTEN COQ10B MTSS2 PDXDC1 FGF14 TNRC6A PYGB STAT1 INTS1 ATP5F1A DNAJA1 SURF1 FBRSL1 IFT88 CFAP126 CXXC5 ZNF141 RRP7A MAPT RORA CAMK2B POM121 ZNF471 EDIL3 EEF1D PTPRT ARL17A CDS2 CEP170B NNT CACNA1B MAPK10 ZNF207 RGS11 LARP4B KDM4C TUNAR TMEM230 TLDC2 CREBZF FMO5 C11orf65 DACT3 HERC2 KIF3A VPS53 FLNB AMER2 ABI2 ATG10 SFMBT2 DGCR6 KCTD12 TAS2R30 MXRA7 CACNA1D TMX2 NPIPB11 ACSL6 POLK YIPF4 SUDS3 RPL37 TLK2 NUAK1 PRKCI PDPK1 DDX19A PILRB SSR3 TAF1D PABPN1 COX4I1 C5orf63 DPYSL2 CTBP2 SBF1 ARFGEF3 ZFP36L1 PVRIG METTL2B TRAPPC9 TCF4 ACOX1 KAT2A SPG7 MAP3K10 IPO5 UBE2D2 CADM3 BMPR2 LRRC37B SLC8A1 BACE1 ATG4B RNF157 ZNF783 SORT1 RGPD5 AKT3 PRDM4 ZNF655 APOL4 PHAX OGA MANEAL KIDINS220 CSNK1G3 SCAMP5 KANSL1L RIMS3 SELENOH NEDD4 CAMSAP1 AIDA NUCKS1 ZNF181 SUN1 ITSN1 KIAA2013 CYCS NAV1 ACTB ZNF721 KLHL12 SNX1 TMT1A DENND1A HNRNPUL1 SURF4 AKNAD1 PPME1 PSPN HERC1 EPHB6 MRPS30 IQSEC3 ENSA NNAT ROCK1 XRN1 KSR1 RTN1 ULK1 ZNRF2 ADCYAP1R1 ZNF529 COMT GOLGA7B NABP2 TCP11L1 CNTNAP2 SH3PXD2A ANKRD36B IFNAR1 FER ZNF638 ATMIN C19orf25 FAM228B STRN SNRNP27 WNK2 SMG1 PTPRA UNC80 HOMER2 PPP1R16B CNBP HDDC2 KIF5A SEL1L NBR1 ZNF710 FBXO34 SPPL3 CEP72 NXPE3 CCNI PAPOLA CHMP2A SERINC1 HYDIN AAMDC ANKRD40 ABCF1 ZNF587B LSS CELF2 TOMM20 HTT IGF2R MIPOL1 NPTX1 NTRK2 NDRG4 PPIA PCCB MYT1L GABRB3 TAOK1 DIP2B GRIA2 DPY19L1 TANC2 POU6F1 KCNJ3 PDCD7 PPP2R2B SF3A3 KIF3B ANKRD36 GSR CACNA1E FAM120B LDHB APPBP2 BOD1L1 SPCS3 TNRC6B NFASC AKAP11 MTA3 CLASP2 INTS4 SCD PAQR6 CA11 MYH14 PCMTD2 DDX6 ZBTB47 BBS2 SDCCAG8 NFX1 CDH10 GDI2 TMEM63B DDI2 CALM1 GOLGA8B PARP8 YWHAE DONSON GATD3 FMN2 GALNT2 INIP PDE4DIP UBE2K RBM7 FBXO17 WAC SRGAP2C SHISA9 CPEB3 FASTK ETFA LAMTOR3 THY1 MRAS TTC3 ZYG11B ATXN3 SMARCA4 ZMIZ2 RABL2B FAM133B CFLAR ACADSB LZIC SLC25A51 TCEA1 NUP98 FAM185A KIF21B PHKG2 ATP5MC1 EIF2B5 BOK TMTC4 NCS1 ODF2L SPATA31G1 PTPN18 DNAJC9 PKD1 CAND2 APC2 SRGAP2B H1-4 PLGLB1 JARID2 NPIPA7 DCUN1D1 RPS3A RPL7L1 NSG2 RBSN GTF2F1 ZNF322 IPO13 DCTN4 SCD5 UBC RPS23 SLC4A4 CRCP UPK3B NYAP1 ALDH6A1 TPPP SH3D19 STOX2 CD47 FAHD2A CDR2 MARK4 BMS1 CSMD1 PTPRS SLC1A2 NRAS BCL2L2-PABPN1 PUM1 RERE ADGRL3 NUS1 PHF10 SMARCA5 SAMHD1 CASKIN1 CPE DFFA ACTA2 UBE3A PCLO YPEL4 ADGRL1 DMAC1 COPS2 TMEM59 TRIM69 HIPK3 KIF27 PEDS1 NPIPA1 SMAP2 ATP5MC3 HSD17B1 KCNQ1 NEGR1 RBM14 OTUD4 CELF4 ATP5IF1 MINK1 CRTAC1 ATP9B SFXN5 STX1B VWA5B2 PSMB2 SPEN CEBPZOS WDR7 PEG3 EXOC3 ISOC2 PRNP DUSP3 CCDC6 UFD1 NCOA6 ZNF814 CD59 GAREM1 MZT2B RYR2 RALYL ENTPD1 ZNF704 SLC9A4 WASHC1 CDK13 NUDT16 LCLAT1 DEFB109B UBE2M AMD1 SARS2 UPF3A HTD2 NBPF1 NDUFA10 HSP90AB1 DENND5B LRRC37A2 NPEPPS ATM RWDD4 ATRNL1 C3orf62 FSD1L STAU2 ARL2BP CFAP54 TNFAIP1 HIRIP3 SMPD4 NPIPB4 TBCB NCR3LG1 IPO7 INO80E TAPBP NAP1L1 SEPTIN8 NIPSNAP1 YES1 CD68 FAABTP NFAT5 VKORC1L1 SLC35E2B RGPD1 HIPK2 BPTF MAPRE1 ZXDC LONRF2 TAGLN2 SNRPD3 PIK3CB SACS KCNH1 FSIP2 RANBP3 KCNIP4 NALF1 PLXNB1 RGS7BP SON PPM1F CCDC144A CLCC1 GOLGA8A STAT5A ZNF780A CCNI2 CASP8AP2 MPHOSPH8 GRIK2 SLC44A1 C2CD3 RPP14 TTC28 ZNF106 DPH7 PAK2 ZC3H3 STAG3 FAM86B1 VPS13B PRR4 SLC39A5 PRXL2A ATP8A2 NOVA1 MYORG CTTN RSRC2 EIF4A1 ZNF506 TMX4 PINK1 RBBP4 GFPT1 PPP4R2 CLSTN1 AGBL5 TRMT5 NDUFB5 MYO3B UBE2V1 CABP1 TMBIM4 NRXN1 PTMA SOBP CSNK1A1 SPAG9 KIF1B XPO1 PRICKLE2 SEMA6D C5orf22 EPN2 REPS1 PDAP1 AP1B1 SEPTIN7 NPIPB13 NEFM PARP6 AGAP9 NUP153 TRIB2 WDR6 ARMC8 MNAT1 KLC1 IGFBP7 ARF6 SRSF6 ZMAT3 PLEKHM3 GCSH COX20 TMED10 ZC3H6 KBTBD6 DMXL1 VPS16 TJP1 AP3S2 CTNNAL1 UBE2H EDARADD CDH12 USP4 TMEM45A KCNH7 ZNG1A PHF14 EPB41L1 TULP4 BLCAP FRK AGPAT4 SIRPA FBXO21 MARCKSL1 HAPSTR1 ASH1L ZCCHC14 CEBPZ SCAMP1 CALM2 NFIX GSK3B UFM1 MT2A IRGQ CYBRD1 ERI2 SRSF2 PMS2 OGFR AHNAK2 STAG1 BLOC1S6 SDHAF4 CIPC LONP2 GOSR1 TRABD2A ATP1A2 ANKRD36C SPNS2 NFIC COPA DCUN1D3 GCC2 SDHA RAPH1 BLTP1 NDUFC2-KCTD14 TRPM7 GTPBP6 GFOD1 DLST TBL1XR1 SLC43A2 ITSN2 HOOK3 ETF1 ACTN2 MAP4K5 DICER1 OTUD3 LIMCH1 TSGA10 RBM4 LRRC41 MBTD1 ZBTB10 PLXNB2 ZNF33A PTP4A2 SCGB2B2 MPRIP RBM14-RBM4 DNAJC5 NRCAM CADM2 FAHD2B SLC6A17 MARCHF6 GDF11 NUDC OSBPL8 MXD1 KCNIP2 RIMS2 MBNL2 MCFD2 AHNAK KPNB1 PEDS1-UBE2V1 ALMS1 TYW1 RASA4 CTNND1 TVP23C-CDRT4
Column: NIHMS1534152-supplement-5.xlsx-ASE_ENSG-ba41_asd
Caption: control groups providing further confidence in the reproducibility of these results (Fig. 3c and **Supplementary Table 3**)

Genes (361): UBA52 ACOX1 NCAM2 WDR33 HECTD1 NLGN1 SEPHS1 UHRF2 RSL1D1 DOP1A NRSN1 NAP1L4 NRXN3 PLGLB1 ITPK1 NEGR1 MAP2K1 RCC1 NPIPB4 CACNA1E N4BP2L2 KLC1 JMJD7-PLA2G4B MAP4K4 SPINDOC SENP6 SLC35E2B ATG16L1 BSG PRKCA PCNP NTRK2 EZH1 TCAF1 UBXN6 SOS2 SYT15 VEZF1 UNC13C KCNIP4 HABP4 SDC3 VHL PRRC2C YAF2 WDPCP PRSS51 PCLO AHI1 CHMP3 ARL17B ANKRD36B CAMK2G TMEM186 ANKRD13A RSPRY1 DDAH1 MYO6 LRRC37A GOSR1 ACAP2 ZNF286A NAB1 ZNF638 MTCL2 TRPM3 STMN3 PINK1 SLC1A2 FTO C3orf49 DENR CDK5R1 NUDT4 RGPD1 RAB3C FBXO15 RNF152 NDRG4 AKT2 YIPF4 FAM168A WSB2 MTDH ZNF587 ODF2L NKIRAS1 MAML2 CWC27 GRIK2 PVRIG SGTB PILRB TRIM9 PDCD7 CCNK GPAT4 RFX3 RTN3 SPTBN1 ARVCF RICTOR CHORDC1 RAB11A PRPF8 ZFAND5 NMT2 ROBO2 KIAA1549L RASA1 ZNF611 PPP2R2B ACTN1 STK39 TNRC6A ZNF141 DLGAP1 EEIG1 ZNF800 ZNF736 FNBP1 NBPF3 TTC3 PNISR NBPF1 ZNF639 CERS5 ADGRB3 RANGAP1 TBCEL NSG1 USP6 RPL15 PDE1A NMT1 MAP3K7 PTPRA FKBP1A SMG1 ABR WSCD2 TIAM1 ABAT PHC1 CDK11B SPCS3 CRTC1 CCDC144A DOP1B ASH1L HADHB BTBD9 ABHD18 ANK2 RBBP4 MSANTD4 RPP38 DGKG ZNF419 HERC2 ACOT11 MAP9 OPRM1 PSIP1 CLPTM1 CTTN CERK FRYL DPCD NALF1 KIAA1143 LSAMP ZNF207 MARK3 DENND1A SFI1 PGM3 PLA2G4B ATG12 HTT ARL17A DGCR8 RSRC2 ANXA6 ZNG1A SPTB TSPOAP1 NPIPA8 SHPRH RMND5A RBM33 PLCH2 ARL5A SBNO1 DPY19L1 ZNF529 FOXO3 MBNL1 MRNIP IPPK BPTF ZSCAN12 ZNF83 PZP PDXDC1 YWHAG PHC3 DOCK3 ABCC9 ARNT2 TPD52L2 FAM20B CELF1 LONRF2 CHN1 TMOD2 SQSTM1 PPP2R2C JMJD1C B3GAT1 REEP1 DENND4A ZNF37A DCLK1 NPTXR KCNA1 ECHDC2 ANKRD36C PPP3CC PPP3CB CDK13 USP45 SRP9 SUN1 DPH7 ABHD12 DUSP3 ZNF609 KAZN CLSTN2 GABARAPL1 RPL24 GIT1 PLXNA4 STAG3 MON2 CCND2 UNC80 ZCCHC7 CADM2 SETD3 GNPNAT1 GTF2H2C TACC1 PRKAR1B KANSL1 ZNF34 OPCML AP1S1 SYNC ZNF439 SASH1 GRIN2A NUS1 GOLGA8A CARS1 SORBS1 PDE4DIP UQCRC2 SEC16A APC DNM1 AGAP9 RPL27 CTNNA2 MIGA1 FSTL4 RAB6A PSPC1 ZNF814 PABPC1 TMT1A GPC1 ADCY5 CRLF1 RPH3A THBS2 SLC25A27 NPIPB5 BAZ2B NKTR THOC7 SELENOT ZFAND1 ANKRD36 MAP1B SENP2 ZNF626 STX18 COG6 PDXK TRMT9B SORT1 ZNF608 CNTN1 SLC24A2 CPT1B VPS53 USP15 LSS PATJ FAM185A PCBP2 LRRC37A2 ABHD2 EEF1AKMT2 STRBP KIF1B COA8 SYNE1 CYRIB SRGAP2B CABP1 GPM6A GABBR2 HYDIN SNAPC5 DNAAF11 RBL2 FGF14 HYCC2 ZBTB44 SNRPN CROCC IPCEF1 CLCN7 ACTR2 CBX5 ADAM10 PSME3IP1 PPM1L TNR CD200 SNAP25 UBE3A RBM39 CDS2 PRDM2 PAG1 C12orf76 NCOA6 FRG1 KANSL1L PLXNB2 SYNGAP1 RAB3GAP2 ABLIM1 RAP2A SPAG9 CDH22 HMGCS1
Column: NIHMS1534152-supplement-5.xlsx-ASE_ENSG-ver_asd
Caption: control groups providing further confidence in the reproducibility of these results (Fig. 3c and **Supplementary Table 3**)

Paper: PMC6750256 (part 2 of 11)
